Gene lists read by software from the paper's tables and supplementary files (Rummagene). Names were converted to human gene symbols, whatever the organism studied; row order is not kept.

Genes (49): CD83 POU2AF1 H1-3 ATP6AP1 BTK STAT6 RRAGC BCL7A TNFRSF14 CARD11 GNA13 KMT2D CCND3 CREBBP MEF2B TP53 SETD1B ARID1A KLF2 ARID1B SMARCA4 DTX1 CD79B ATP6V1B2 TNFAIP3 KMT2C IRF8 B2M EZH2 FAS H1-5 BCL2 TBL1XR1 BTG2 BTG1 ETS1 ZNF608 CD79A KLHL6 CD58 H2BC12 CD70 EP300 VMA21 SGK1 CXCR4 PIM1 H1-4 FOXO1
Column: CAC2-42-170-s002.xlsx-Table_S5-Table_S5_Prevalence_of_gene_mutations_in_HBsAg-HBcAb_and_HBsAg-HBcAb-_FL_patients
Caption: presented more frequent spleen involvement, higher histological grade, and higher proliferation index (Supplementary Table **S1**)  Supporting Information  Click here for additional data file

Genes (1498): BOLA2 SLC3A2 LMO4 PNISR THAP5 NLRC5 ZBTB5 TPI1 DUSP5 CLEC2B GPKOW DDX49 RRP12 MRPL57 RHEX EXOSC5 BICRAL PSMB6 EPSTI1 RBM4B EVI2B TUBA1B REL CLIC1 SNX29 TCN2 RPF1 LCOR PDCL3 NRROS OAS2 SDHA ZNF780B ANKRD40 CAPN2 TPRG1L CCNG2 C21orf91 NOC4L TRAF3IP2 ZBTB32 CDK4 UBE2S RBM26 ZNF776 NLK CELF1 ID2 ICOSLG CREBZF HCK EBI3 BHLHE40 PSMA4 WHRN VDAC1 GMPR2 NLRC3 IK PAPOLA MRPS31 NDUFS5 BCL6 ILF2 NDUFB7 HSPA9 TUBB2A GABBR1 CCNB1IP1 DUSP4 PRPF31 ZNF397 NFKBID PIF1 PRDX6 BIRC2 TRMT13 ZNF587 CHMP2A ZSCAN26 LARGE2 C12orf57 BTBD2 GSS C2orf68 FBXL3 BNIP2 SCAF4 PDRG1 SRA1 EFHC1 PDLIM1 KLHDC10 NUDT2 SLC39A14 TYMS H2AJ DCAF11 ENTPD1 FNTA MBNL1 P2RY8 TLE4 TLR1 TGFBR1 DNAJB11 ADAM28 PSMC1 DDX21 HSPA4 VPREB3 OSBPL10 MLLT6 NDUFA8 IFI30 HGSNAT PBK NDUFS3 ZSCAN29 LDHA SPATA13 HSPE1 TBX21 ZNF234 ABTB1 CHST2 PA2G4 NFYA ELK3 NDUFB9 GYG1 TMEM156 MOV10 NOP16 TUBA1C IFITM1 IL2RB CAMK2D BST2 DUSP2 ZNF789 HSP90AA1 POLR3GL TXN2 TINF2 BUD31 SRGN TRIM52 DDIT4 MFAP1 PPIA NDUFAF2 NDUFA1 CAMK2G KPNA2 PPIL1 NME1 RELCH PLGRKT TBC1D5 VMAC SNRPB ZNF652 RAB14 MED23 ADAM17 RECQL4 YTHDF3 PFN1 ASF1A ZNF417 TAP1 GLUL SNRPN ZNF831 BBIP1 CENPH HENMT1 TARS1 TOM1 DEPDC5 TIRAP ATF7 CCNDBP1 PPAN GMFG PPP1R3E LRCH4 MRPL36 OTUD3 NPM3 SNURF HCST APBB1IP DTL CHPF2 ANAPC16 COX7B GGA2 PACSIN1 OSTM1 PCMTD2 SMAD5 IER3 LRP10 NFKBIA CFAP418 STAP1 PTTG1 POU2F2 CCNJ ATIC SLC25A39 THOP1 TIMM10 BCL11A DNAJB1 TEX261 IRF3 USP40 DMXL1 MME ZNF671 TIPARP PCK2 UTP4 HLA-DQA1 RPLP0 AFDN AFTPH RAB11B CWC27 AATF SYPL1 PRKAB2 MARCHF7 CD44 PSMB3 ABCF2 GSTP1 KLRB1 NUS1 NDUFA6 TMX3 CTSW KIF20A NDUFS4 MRM3 THAP4 DRAP1 PDCD11 SGSM3 ANKRD33B NDUFB10 TALDO1 ATP6V1F NUCLEOLIN STK38L PAWR TIMM13 TSPYL1 DR1 LMBRD1 PPP3R1 TMEM42 EBP TRIM69 PHC3 SLAIN2 PSMB4 FUOM SMIM14 ERMARD SOS1 PSMB10 KRCC1 PSMA6 RUNX1 DCUN1D4 PSME1 CACYBP HNRNPA1 H2AC19 ZNF736 MARCHF1 MICOS13 GLDC S100A13 UBL5 PRKAB1 COPS3 CERT1 SH3BP5 KAT5 LYPLA1 SMPD3 N4BP2L2 APLP2 ALDH18A1 CHD7 POLD3 ZNF622 SNRPC DCAF5 SNRPB2 FBP1 NOD2 MCM3 CD80 RUVBL1 RPL27A ZBTB22 COL9A3 CCNI DMWD CNP UFL1 APEX1 KIF22 CCDC107 STAC3 VCPIP1 TIMM10B NXT1 RANBP1 RARS1 MCOLN2 NFATC2 NOP14 SLC25A37 LAMTOR2 KRIT1 ARID1A ORAI3 SPOPL ICOS FRG1 C6orf120 HHEX PHF8 EIF4H KDM4C STX12 ACIN1 ING4 FLI1 TOP1 H2AC18 DOK2 NKG7 NRIP2 UFM1 CHAF1A PDE1B EBNA1BP2 YJU2 BLK LARP4B ATP5MC3 LBR PGAM1 GLIPR1 ASB2 TSPYL4 BTN2A1 FRAT1 HEMK2 RPRD1A BID CKAP2 ZNF593 LATS1 ENO1 CRK SERINC1 HIPK3 SLC1A5 SLC30A5 HINT3 AP2S1 IL10 GATAD1 ATP5ME DEPDC1B C1QBP TSR1 RASGRF1 RGL2 SON TGM2 TCF19 VNN2 RENBP NUDT4 SMS RNF113A ZNF154 GBP4 SACK1D HADH SAT1 MAML1 HMGB2 ASPHD2 CCDC85B PDPR RNF44 FANCI FBXW11 ZC3H12A NOP2 TMED5 BUB1B ZSWIM6 EPB41L2 CD48 GPRIN3 BIK CPSF7 TARDBP RNF213 MOB3C FTSJ1 TMEM106A FOXP4 HAPLN3 NRDC UBTD2 VRK1 MAGEH1 REEP3 PSMD14 ZNF331 FBXO11 CBL MYO1F FARSA SCRN1 DNAJC10 SNRPG OPTN TBC1D10C CKS2 SPG11 HSD17B10 EXOSC4 ZNF319 GRN DCTPP1 SNX1 ATP5PD ZNF304 LYAR PDE4D NAA38 MLLT10 PRDX1 DNAJC7 DENND3 GPR18 ACSL5 TMEM50B CCT5 BIN2 HECTD3 DNAJA1 ATP5F1E PFDN2 ACOT7 TUFM ELP5 UQCRC2 FAR1 RABL2B MYB PREX1 RPS15 TBKBP1 ARL2BP NAA30 HMMR ZWINT PYHIN1 ZNF506 KPNA4 CCL3 SKAP1 PNKD ALAS1 HIGD2A MRI1 SAE1 ZNF585B CCT2 FAM107B MTFP1 BAK1 EZH2 VMA22 PSMB8 BSG TRAF2 RNASET2 HSPD1 TIMM23 POC1A ZNF550 QRSL1 RBM34 SEMA4A KCTD2 MDC1 ERBIN GPAT4 MAPK1 SLA2 ARHGEF18 PIGR SUV39H1 ARHGEF3 DMTF1 SECISBP2L PNMA2 CBR4 IFNG TIMM17A PHC1 ELAC2 NDUFC2 WDTC1 CENPM MED28 CXCL12 SYNJ2BP PGS1 FAM217B KAT2B UBE2T FAM13B RUNX3 EMC10 CDCA5 SFXN1 RALGPS1 LSM8 LEMD2 ANKZF1 ZNF12 MRPS2 SELENOK RGS1 SNRPD2 KPNA5 PRF1 TMED8 ZNF134 ARHGAP25 ST6GALNAC6 PHKB FARS2 TNKS2 ZNF655 DUSP16 HNRNPC TMEM248 ZBTB44 PIM2 CYC1 CREBBP MT2A MCM2 MACROH2A1 GTF2IRD2B FCRL4 SNRPE PNOC LMNA PSME2 ZNF92 TPX2 C15orf62 IRF1 PTBP3 SARNP C1orf198 PSMB1 JRKL ARRB2 HLA-A ISG15 IMMT JADE1 DUSP15 PATZ1 BRPF1 ATP5F1C TRAP1 TGOLN2 RAD54L PANK3 ZFYVE27 GZMK KIFC1 MRPS12 EMB MANBA GAPDH MCM4 WNT10A SRF RARS2 CASP7 TPD52 ELOVL4 PFKP GRIPAP1 PPM1K SETBP1 AURKA ZNF256 RUFY3 CRYM HSPBP1 HSP90AB1 MRPL54 DGCR2 ZNF609 TCIM YLPM1 ZNF761 CST7 ASH1L HSPA5 SLC5A10 BACH2 PDPK1 KLF7 HELQ ISOC2 NPM1 CIRBP CAPS NHLRC2 ECHS1 UPF2 R3HDM2 ZFP90 VKORC1L1 GNG2 TXN SUB1 MBD6 PJA2 MAN1A2 USP34 PTRHD1 POP7 STX7 RPS24 ZNF721 BPNT2 STAT1 NACC1 AURKB ATMIN PSD4 KCTD9 GPI SUN1 HMGA1 PDXK ZFAND4 LSM2 PATL2 BICDL1 FOXJ3 KMT2C TRIP6 PPP4R3A DNPH1 NOP58 HNRNPAB ZNF33B BLM TTC17 ELK1 RPP25L ALPK2 NOP56 MRPL11 MFSD8 COX20 NUDT1 ACAP2 F5 BATF YIPF3 PARP6 EFCAB14 SRM PTPN1 MBTPS1 KIF23 CLK4 SNRPD1 ITGAL MTMR3 KIAA1143 GTF2IRD2 DNASE2 LIMK1 UBASH3B WSB2 ACP5 MCM7 PDCD2 UTP11 AP4B1 LTN1 ORC6 GLYATL1B STYX HEXIM1 DNASE1L1 LNPEP RAB6A TRIP13 ZKSCAN1 GIGYF1 ACTR3 SCAMP1 GNG5 NR4A3 ZBTB17 NAMPT SNX9 EIF5B RPS19 OAS3 XRCC6 FEN1 RAB2A ANKH POLR2L IFI27L2 ENC1 STXBP3 CCL3L3 FHIP2B MRPL23 FAM78A FGR WBP2 EBF1 BCL3 TMC6 PIAS1 HOOK3 CYTIP SERPINB9 NMI UBE2L6 VHL WDR11 UTP14A ZBED5 PSMD4 FEM1B TACC3 TUBG1 NOLC1 MIDEAS TRIB1 ZDHHC17 BLMH APOBEC3G ZMAT1 ZSWIM9 AKR1B1 MAP4K2 ENDOG GINS2 FGFR1OP2 ATM EIF2AK3 ZNF236 NSD3 TOMM34 FAM120B MEF2A LIN7C STOML2 NUP43 BCL2 HEBP2 USP6NL FABP5 PPP1R16B HMGXB3 SLC29A2 ZNF646 RSBN1L PHTF2 TAOK2 MAP2K1 ZNRD2 UBE2O PLA2G6 KREMEN2 MED27 RCOR1 SPTLC2 PQBP1 BCAS2 FASTKD5 ITPR1 KIF2C DICER1 RAC2 PHACTR4 FDXR RAB11FIP4 PGK1 ZNF141 MON1B MSANTD2 PSMD5 EPOP YBX1 RGS2 KLHL28 EIF6 ZMYM5 INPPL1 ANKRD44 NR4A2 APPL1 KLF13 RRM1 MICU1 TM9SF3 TRAFD1 PTGR3 ERICH1 DRAM2 CASD1 FHIP1B ADGRE5 DMAP1 SLC12A3 ARPP19 SLC15A2 RAB5IF NR2C2 XPO1 PSMA5 PI4K2A MINDY3 BLOC1S3 NDUFB6 KMT2E RRM2B RPL28 CDC40 LACTB EIF2S2 CCDC167 NDUFAB1 ARL6IP6 UCKL1 PAK1 SMPD2 MRPL44 CDCA8 ADRM1 NME1-NME2 TRIM38 HMOX2 DDX11 MTMR10 SIT1 ANO6 TOP2A IFI16 GADD45G PTGS1 IKBKE NUGGC TMEM185B CYB561D1 OAS1 IGF2R TTC1 NDUFA13 KDM4B ZMYM2 BOLA2B GCA SERPINA9 CCNE1 CBFA2T2 COX6C BAHD1 AKAP13 ELOB MOB1B HVCN1 EIF3K PLEKHF2 CNPPD1 PSMD8 PPP3CB DDX41 STX11 CNR1 RMDN1 TMEM254 TBC1D20 HERC3 ZNF320 ALYREF CUEDC2 PPM1B TMEM80 JADE3 CD46 ZNF300 SBNO2 LYSMD3 XRCC5 SLC35A3 WDR43 CHCHD2 UNC50 ARL16 MRTFA CIAO2B PHB1 TUBB4B PLAAT4 TNFAIP3 FCRL5 DHRS1 TRIAP1 DNAJC16 AGTPBP1 LAT2 PAN2 CYTH1 UTS2 KARS1 SH2B1 NCAPH TRIM33 RPL19 POLE3 CHCHD7 GNL3 MDH2 ABCF1 EMC7 CD37 DDX17 TMEM167B CEP20 SNN AURKAIP1 KLC1 CELSR1 CYP4V2 UQCRC1 CENPU SNX14 TNIP2 NDUFB11 TLR6 DAPP1 TNFRSF13B MRPL12 PIP4P1 PBX2 VCP TCF3 CDK13 PIK3R5 POLR1E CDC6 PSMC2 CDC20 PTPN18 COPS9 DOP1A L3HYPDH PSMB2 CRTC3 HPDL PSMA1 UTS2R NDUFA7 FIBP CARD16 RHBDF2 AKT3 MTHFD2 PSMC4 ZFAND3 PPIL2 TATDN2 DYNLT3 BCAP31 SPAG5 RSRP1 CD72 SEL1L3 AGMAT ETF1 SERTAD1 SNAPC3 NDUFA2 DYRK2 FYN CDK19 LANCL1 ZDHHC2 CLSPN SLC25A40 CYB5R3 RPL7A GNL2 WASHC4 CENPW RPL37 RPA1 DNAJC1 GARRE1 CROCC CCL4L2 RAD51 OXCT1 CNOT7 SLC25A5 ETAA1 CLCN6 BCL2A1 C2orf69 CD24 CCL4 TNKS NOP10 PRELID1 GALM BTF3 EXOC1 GLA RNASEH2A TRAT1 MACF1 NMB ZNF33A PPA1 MARCHF8 SRSF8 TRAPPC6B COX14 CDK5R1 CKLF SIGLEC6 PPP3CA SGTA MYEF2 POMP PRKAA1 CTPS2 BLVRA SF3B5 SECISBP2 GABPA TUBGCP3 BBS10 EDF1 ATOX1 DTD1 IFI35 IRF4 SOX4 SF3A3 DCK SLC39A13 SIN3B EDEM3 CDKN1A NSUN5 PLAG1 PISD POLR3C PES1 AP1G2 STAT6 ZBTB18 DAB2 VPS52 TP63 PBDC1 PMPCA CEP104 CFLAR MRPL40 WDR82 METTL3 RIPOR2 SOD1 NOB1 PUM3 MRPL47 APOBEC3C C18orf32 ZNF83 GMNN LRCH3 TRAPPC14 TM2D1 KLHL36 SEC61B PCMTD1 ETNK1 LGALS2 IFITM2 EIF1AD ROMO1 SNX3 SQSTM1 SMAD4 PRMT2 TMEM165 ZNF302 ICAM1 COX5A TM9SF2 PER1 CRLF3 SLC35F5 JMJD6 TASOR TUBA4A CEPT1 MTFR2 KHNYN TIAL1 MRPS35 CA2 CYSTM1 MPG AIMP2 TXNDC11 SLC20A1 DBI PSMA7 NDUFV2 DGCR6L UQCRQ LDHB SNRPF ZKSCAN4 TNFSF9 CD22 WARS1 ATP1B3 UBIAD1 CXCR3 KMT5B ZFP36L1 TIA1 DDX39A PDCD6IP SORL1 SHOC2 TNFRSF13C CRTAM DUSP10 ARPC5L FAM76B UBALD2 NHP2 IER5 CISH ARAP2 EIF4A3 SESN2 CRY2 ZNF441 EIF5A IMPDH2 AHCY PAICS PRPF39 ILRUN ZNF512 USP45 PRAME MCFD2 PKM RUVBL2 TMEM54 FANCG MRPL51 ZMYM1 ADAMTS4 USPL1 DLGAP5 PUM2 FAS HSD17B4 PRXL2B TUBB ECHDC1 CRTC1 ATG16L2 MRPS15 TSPAN33 CBX7 INO80E MRPS18A STAM2 ANAPC4 IL21R PPIH TMSB10 CGGBP1 ZNF354B RRAGA KDM1B ZFAND5 KLHL9 SLC44A2 MTCH2 DOCK8 CLSTN1 SHMT2 GNRH1 SLC30A4 DAAM1 ARID4A MAD2L2 COX6B1 PNP INKA1 PIP4K2B MRTO4 DNPEP FUCA2 SERBP1 POGZ THAP12 COG3 KPNB1 ZDHHC14 KAT8 ATP11C GTF2I MGAT5 OPLAH SLC38A5 NAGK VPS4B SLC25A1 ZNF486 FAM32A ZC3HAV1 SIRPG VAMP5 VPS25 CELF2 TSLIG2 ZNF274 C1QA ERH GPBP1L1 KLHDC2 KIF4A WDR5B ALCAM MIF CDC123 PFDN6 GTSF1L ZSCAN30 HDHD3 MRE11 ZNF516 CCNB1 NFKBIB UFC1 RPL37A ZFP14 NOPCHAP1 GADD45GIP1 TAGLN2 SNTA1 EMC6 ARID1B PARM1 UBE2G1 CCNY PTPN7 SAV1 LAG3 LY86 TMEM170A CDC45 MAP3K7 BCAR3 AK1 SKIL CCL22 ZNF404 SRRT DNAJB2 MTHFD1L SH2D2A TRIM4 ZNF737 MRPL4 COA6 VPS26A POLA1 SENP7 CALR PSMD3 MCL1 MND1 ERO1B PAIP2B SAP30L TTC38 NDUFB3 MS4A1 SLC25A3 WDR89 TMED7 BAG3 HASPIN SIKE1 TRIM27 NDC80 EIF3I HSDL2 VEZF1 CRKL MRPL37 MARF1 COX6A1 ZNF770 UQCRFS1 BBX COA5 ALOX5 TBC1D9B USP18 SLC35A2 PABPN1 MICU2 ABHD13 FOXO1 PTK2B GZMA RPS7 GTSF1 OIP5 GBP2 TOMM5 SYAP1 SLC43A3 NFKBIE E2F1 CCT3 CDCA4 PSMD11 PSMD1 NDUFS6 ZNF148 PRDM1 ORC1 RAB29 MELK AMFR AIFM1 PSMB9 C9orf72 FLAD1 LAX1 YARS1 CTLA4 IKBKB UQCR11 TYMP IKZF5 TTC24 RNPC3 MCM6 TUBB2B SNX11 LSP1 COX8A ZNF25 IGIP JAKMIP1 TNRC6A TTC14 KLHL5 PAPOLG ZNF680 SENP6 THEMIS2 HLA-DRB5 MSL3 APOBEC3H NGRN MRPL21 C6orf62 ANKRA2 CD70 NASP CREB3 MTHFD1 MRPL14 HLA-C CUX1 BRAF FBXO6 BZW2 YIPF4 RPL35 PAFAH1B1 CMTR2 PARK7 KLHL14 BRWD1 IBTK TTC9 RFC4 FAM219A COX5B UTP14C PPIF PROCA1 RASSF1 EIF4A1 CYP51A1 CYB5R4 TMOD2 RPL39L TGFBR2 ABCD4 PSMC3 DYRK1A ARID3A NUMB TTC3 IFT57 RHEBL1 HAT1 POLQ LITAF RPL24 BAX RNF146 PGD PSMD7 DRG1 TMED4 ZBTB4 MRPL24 SLC17A5 TMEM256 PCNA GRHPR PPM1G VPS13C RABAC1 OVCA2 CCDC86 SGCE AREG CD164 DYNLRB1 DCAF16 MEF2C CTPS1 NBPF12 C19orf53 PABPC4 SERTAD2 NUDC SCAF8 CKLF-CMTM1 TRIM21 SNX19 HOMER3
Column: CAC2-42-170-s002.xlsx-Table_S7-Table_S7_Differentially_expressed_genes_between_HBsAg_and_HBsAg-_FL_patients
Caption: presented more frequent spleen involvement, higher histological grade, and higher proliferation index (Supplementary Table **S1**)  Supporting Information  Click here for additional data file

Paper: PMC8822589
